Paper: PMC12166510
Gene lists read by software from the paper's tables and supplementary files (Rummagene). Names were converted to human gene symbols, whatever the organism studied; row order is not kept.

Column: AUR-18-1290-s001.docx-0-Gene
Genes (14): ASH1L, DDX53, DNMT3A, DYNC1H1, MEIS2, NLGN4X, PTEN, SCN2A, SHANK3, SPEF2, STXBP1, SYNGAP1, TLK2, TNPO3

Column: AUR-18-1290-s001.docx-1-Gene
Genes (43): AFF2, ANK2, APBB1, ASTN2, ASXL3, CACNB1, CHD2, CUX1, DMD, DMPK, DYNC1H1, EPHX2, FGF14, FMR1, GIGYF1, GRIA2, KCNQ2, KDM5B, KDM6B, MBOAT7, MEF2C, MEIS2, NLGN3, NRXN1, PLXNA4, POGZ, PTEN, PTPN11, RAI1, RBM10, RFX3, RORB, RPS6KB1, SATB1, SCN2A, SHANK2, SHANK3, SLC6A1, SMC1A, SRPRA, TCF4, TSC1, WDFY3
